Paper: PMC8860910
Gene lists read by software from the paper's tables and supplementary files (Rummagene). Names were converted to human gene symbols, whatever the organism studied; row order is not kept.

Column: Table1.XLSX-Table_S4-Table_S4_The_different_expression_of_HIF-1_related_genes_between_group3_and_group2
Caption: Click here for additional data file
Genes (27): HK1 TF ENO1 HIF1A NPPA EPO EGF HMOX1 SERPINE1 EDN1 SLC2A1 IL33R VEGFA LDHA CDKN1A BCL2 TFRC NOS3 TIMP1 TEK GAPDH NOS2 ALDOA ANGPT1 PDK1 PFKL PGK1

Column: Table1.XLSX-Table_S7-Table_S7_The_different_expression_betweeen_groupII_and_groupI
Caption: Click here for additional data file
Genes (786): SULF2 PYGB KNDC1 NRXN2 CPA3 TRIM10 SHISA3 RCAN2 ITGB6 MYL3 GRB14 APOL1 DONSON AVPR1B CLTRN ANXA13 STK39 ZP3 SLC12A8 SULT1C4 CCNB1 KLF9 MKI67 RBP4 MT2A RPL28 NPIPB15 TAF10 CCNB2 RCAN1 IGF2 ABO SFRP1 CYP4A22 COPZ2 MANEAL ACP5 CD70 GLYATL1 MFAP2 COL16A1 CD68 G6PC1 MLLT11 PDK4 COL1A1 TMEM132A TMEM178A SH3BGRL3 C1orf210 CCL2 SPATC1L FGB MRC1 TMEM174 P4HA3 RIN1 TONSL EPS8L1 BAALC TMEM92 EDN2 IGFBP1 ASPG C19orf33 TAL2 FABP5 LAMA3 ADCY5 SLC22A6 ORAI3 SERINC2 CERCAM TRPM3 C1QL1 SYBU WDR72 DHDH MOCOS PEAR1 C1R SPHK1 ELOB PLK1 GDF6 CACNB3 RBCK1 CDKN3 NQO1 BCL2L12 RECQL4 LIN7A LGALS1 SLPI FBP1 SGSM1 NLRP6 FBXO41 NPR3 AQP9 CP SNRPF RUNX1 MT1F TRIP13 CEBPB SPSB2 HMGA1 THBS3 TIMP4 BTNL9 IRX6 LIFR CRABP2 GABRB3 TCF21 GPR153 CPXM1 SLC17A4 CFB FGG CKS2 SOCS1 TRO MDK SPON1 FGA LIF ADAM8 NOG FCN2 YDJC MZB1 ITGA3 RNF152 ACOT4 PRRX1 BCAS4 KCNAB1 NUDT8 P3H3 PAFAH1B3 PLTP EMP3 RBP7 ATF5 CSDC2 SLC10A2 GPX8 C3 GPC3 PPP1R1A CLIC3 LRFN4 PPFIA3 RFC4 NFKBIZ NFE2L3 CD36 IFI27 MBOAT7 TMCC3 ANO4 ARPC1B SEM1 KRT10 NINJ2 QSOX1 CCDC91 GINS1 SYCE3 HAGHL MAP7D2 ITGA10 KANK3 HKDC1 ATP1B2 NDUFAF8 PMAIP1 IL6 SCN4B MSLN SCGN CDA ZBTB16 SLC18A3 AKR1B10 ADA S100A1 NDC80 LENG9 HCFC1R1 SNCG HOXB9 GSDME FKBP11 CD209 CKB TRIM54 CLIC6 RGCC S100A12 NOS2 CCL21 RARRES1 FDCSP PRR11 TMEM72 DDIT3 RPS19 GPAT3 SLC6A19 ALS2CL CD1C DNAJB13 EFNA5 CDT1 MRPL55 BBOX1 LPL CLIP4 MAPT CDKN2A CLIC5 APOH MMP2 TMSB10 P2RY14 PTK7 CRABP1 ALDH3A2 SLCO2A1 HSD11B2 NPM3 GPR15LG KMT5C HMGB3 FCER1A NBL1 AURKA NUMBL RTN4RL1 PAIP2B WNK4 NTRK2 BEST4 ARL4C LOXL1 PPP1R14B CKAP4 REN SMIM29 DYNLT2B AURKB IGF2BP2 CYP4A11 PRIMA1 SPOCK1 PAGE2B SULT1A1 HBB PON2 OLIG1 TPX2 SLC14A1 SLC29A1 PNMA8A TSPO ALG3 SLC5A10 TMEM229B BACE2 GPIHBP1 LGALS12 HSPB1 NGFR AGTR1 FST GPM6A SSC5D MT1A PPP1R14D CNFN JPT1 C1QTNF3 C5orf46 PLAUR CHI3L2 KSR1 ENAM EMCN MT1E IGFBP3 SLC38A5 PLP2 SLC5A8 STEAP3 SLC2A3 ADORA1 PBK GC TNFSF9 TUBA3D AHNAK2 COMTD1 IQGAP3 ACAT1 ADH1B TPD52L1 GIMAP5 LEF1 LGALS3BP ROMO1 CCDC8 TMEM88 SYT13 L1CAM CDCP1 MTLN SLC34A1 NCR3LG1 CIT E2F1 DCBLD2 MYEOV CDK1 CADM3 HAPLN1 KRT80 PLG CDCA8 BIRC5 KRT8 F10 GALNT7 MFSD2A MYBL2 DUSP23 MEST CREB3L1 SPMIP1 STXBP1 MXRA8 RGS9 MELTF FNDC4 ALDOB BASP1 ANLN SRM DERL3 PAEP DNMT3B F3 NCS1 FLNC RHOBTB3 SLC6A18 TUB FZD2 LCN1 CAVIN2 KRT18 PLCH2 KLF2 REG1A RRM2 ACHE CYP8B1 G0S2 TNMD MCHR1 LGI4 PLA2G12B CRISP3 CD82 CDC25B GALNT15 ITPKA PLPP2 GLI4 C1QTNF1 PTTG1 BDKRB2 CDCA5 CHTF18 FREM2 CLEC10A SSX1 DIRAS2 SMIM3 TMSB15A SPON2 SACK1D TMEM130 FLRT3 CXCL5 SFRP2 SEMA3D SLC9A3 PLAU RFLNA MEOX2 TMPRSS3 IFITM10 CENPH EPHB3 ATOH8 PCLAF PDIA4 MGARP PTN TBX3 UBE2C IRF6 SSTR1 RAB42 IRS2 GOLGA8B HP GALNT2 NT5M FOXM1 HES6 F12 LIMK1 SAA2 ARL4D CTHRC1 RPL22L1 SLC16A9 SFN PLCXD1 NR4A1 IL33R RAB3IP MRPL12 ALDH6A1 MRPL41 MMP28 CPE KLHL4 MZT2B SCG5 RGS7 RARRES2 MCF2L RCC1 MISP SERPINH1 PANK1 FABP6 UPB1 ECRG4 COL5A1 TPPP NKD2 S100A11 GRIK3 S100A6 KIF26A KMO ACE2 PEDS1 MT3 LBP MDFI KIFC1 NICOL1 LAMC2 MAGED1 C2 KIF2C EPS8L3 FXYD1 PLOD2 SLC6A3 PRAF2 DNASE1L3 IGFBP2 TFPI2 LAGE3 GALK1 SLN TPSAB1 S100A2 PTHLH HSPB6 PI3 PBX1 IGLL5 CARD11 PKP1 MT1M FAM20A SPINK1 SLC17A9 TNFSF14 NUDT17 GXYLT2 CTXN1 WHRN TRNP1 PHLDA3 TAL1 NME1 SPC24 NME4 SPINK13 RHPN1 CHN1 MUC20 SLC5A1 PTGER2 EFHD1 ALPK3 MRPL23 IKBKE PSAT1 ROM1 FMOD JCHAIN PSENEN AOX1 STK32C CENPM VANGL2 SCARF2 PRAME IMPDH1 APOE RAPGEF3 FAM107A CD79A MMP7 LTF KIF4A PLCL1 FBXO2 SLC25A48 FRMD3 SLC16A6 SERPINE1 NUPR1 TSPAN13 TIMP3 ANGPTL8 AGXT2 C1QTNF6 UCHL1 CLMB PLEKHB1 PDE2A LOXL2 RGS5 TSKU LGALS3 CLSTN2 SEMA3G CENPF LRRC19 GPRC5A NDRG2 HGF CEP55 NTN4 MIOX MFAP4 SCN4A ATP8B3 ANKRD13B SOWAHB ASF1B BCHE LPAR2 ARC SEC14L2 PLEKHG4 GHR INMT VIL1 NPTX2 DDC MZT2A SAA1 TRIB3 NPEPL1 ARHGEF19 TGFBI BAIAP2L1 OGN LRP2 FKBP10 CDK2AP2 TK1 ALB ARFGAP1 PCDHGB7 TMEM38B LAMB3 TMEM132E FNDC10 UBE2T PDGFRL C11orf86 ABCG2 SLC39A4 PDE10A SYT9 CCDC74A CLEC3B PUSL1 TMEM100 SLC27A2 CXCL13 CENPW CCNA2 SUCNR1 MYMX SEMA3B PTH1R GFPT2 KCTD17 F2RL3 SORCS2 APOL2 SLC2A2 PPP1R35 FABP4 KLF4 LOX BSPRY MACROH2A2 PIGR VKORC1 CYP4F11 FGD1 SRPX TSPAN7 SNX21 GAS1 KDELR3 IL20RB RERGL PYCARD MSC APOC1 MVK SLC22A12 CHST2 CSTB UBE2S PAQR5 ACTG2 SLC16A12 SCGB1D2 COL11A1 ADRA2B DNTTIP1 CD44 TPSB2 TMEM44 ZNF189 HSD3B7 EIF4EBP1 MT1X S1PR1 DACH1 TIMP1 KRT19 ADAM12 FOSB TBX15 KRTCAP3 C1QTNF12 IGLON5 ACSL1 CYTL1 SLCO4A1 GATM CPNE7 DPEP1 C1orf53 NCAM1 TLCD1 NDUFA3 PDLIM7 ACAD11 CD8B2 PKLR SLC7A5 SKAP1 H3C4 PAGE5 TLL1 BEX5 MXRA5 SEMA4B SEMA3C COL8A2 SLC12A3 UCN SH2D2A CDC20 OVGP1 IL1R2 TMEM119 PDGFD SLC3A1 PSRC1 CA4 PEMT VXN G6PD CLEC2B ABAT PAH CPN2 PABPC1L SLC47A1 APOLD1 CRHBP KIF20A SRPX2 RPL39L OR2T10 COL1A2 ID1 CASP14 TARBP2 CDH4 ANTKMT F2 RBPMS2 CDC6 PODXL2 P3H1 MELK SPSB1 NRN1 P3H4 TOP2A C6 PORCN MMP9 SELENOP AGMAT NR2F1 TPSG1 UMOD PIM2 MAP7 EDNRB PTGS2 SST IQSEC3 SERPINF1 LRRN4CL NRBP2 POLR2J MRC2 PYCR1 SYCE1L CMTM3 COL25A1 LARGE2 SDK1 PRR7 SCG2 CCDC74B PTGIS OLFML3 H2AX C1S CISH TF SMARCD3 NME3 CHRDL1 CTXN3 SLC22A11 HAO2 EMILIN1 IGFBP6 AQP7 KCNJ15

Column: Table1.XLSX-Table_S9-Table_S9_The_univariate_cox_regression_analyses_result_of_TCGA_samples
Caption: Click here for additional data file
Genes (284): MACROH2A2 CENPH TLCD1 UCN BSPRY RGS5 NBL1 THBS3 ANGPTL8 MEST PCLAF CCDC74B CTHRC1 DPEP1 KCNAB1 P3H1 CD82 MZB1 ADAM8 SH2D2A L1CAM PNMA8A DIRAS2 EPS8L3 LRRC19 KIF20A CDCA8 ALDH6A1 SUCNR1 KIF4A MYEOV CCDC74A IGFBP1 PPP1R1A PYCARD CYTL1 MXRA8 TIMP1 EMP3 CPNE7 SERPINF1 GDF6 CFB ARPC1B CYP4A22 PTTG1 CENPM FKBP11 PANK1 C1QTNF6 RBCK1 TMEM132A SPSB1 ADA PDGFD AVPR1B HAO2 ZP3 NDRG2 RPS19 CENPF PSAT1 C19orf33 SLN KCNJ15 MELK PBK PDGFRL ATP8B3 CDC20 DACH1 PLAU FDCSP ASF1B SLC16A9 SLC5A1 ACHE TRIP13 CDH4 ECRG4 PTH1R SLC38A5 GLYATL1 TMEM44 FGG PLK1 TMEM174 ORAI3 FLRT3 ANLN IL20RB CDCA5 EFHD1 TPX2 CXCL5 SLC5A8 CD70 AQP9 FBP1 TMSB10 MYL3 CLIC5 WDR72 GATM CCNB2 MKI67 RNF152 P4HA3 CDKN3 TMEM178A DERL3 SAA1 UCHL1 FABP5 TNFSF14 NRBP2 C3 HSD3B7 TPSAB1 ACAD11 MSC SEMA3B ARL4C RUNX1 NTN4 SERPINH1 SFRP2 AURKB IQGAP3 C1QTNF1 TBX15 DDC IRF6 EIF4EBP1 SPMIP1 C1R PLOD2 APOLD1 COL1A1 PRR11 C2 NCS1 RFLNA ENAM CPA3 LBP PTHLH SPC24 TPSG1 FAM107A CYP4A11 IGLL5 TRNP1 RPL28 SH3BGRL3 PAQR5 NLRP6 UBE2C PBX1 C1S CMTM3 SLC17A9 CHI3L2 SLC22A12 TPSB2 NME3 CCNA2 LARGE2 SCG5 KIF2C ADAM12 KIFC1 NDC80 CDT1 SYCE1L TCF21 MYBL2 CARD11 SPHK1 IL1R2 RRM2 TLL1 KMT5C ADORA1 PLCL1 AGXT2 SEMA3G CPN2 PRAME E2F1 FGA GXYLT2 ALS2CL CA4 F10 CEP55 SLC27A2 EMCN AGMAT LGALS1 LGALS12 AKR1B10 SCGB1D2 PYCR1 APOL1 SPON2 PHLDA3 SLC22A6 DUSP23 COL11A1 SCN4B C1QL1 NPIPB15 GOLGA8B GAS1 TGFBI SLC6A19 FKBP10 PABPC1L VKORC1 ANKRD13B DHDH CHTF18 ACAT1 MDK RIN1 FREM2 TRIB3 TOP2A MELTF SCG2 GPRC5A RGCC SLC16A12 CD68 FOXM1 ITPKA MIOX C1orf210 CDKN2A SOWAHB KSR1 CLIC3 DNASE1L3 STEAP3 GPAT3 IQSEC3 CRHBP LPL CLEC2B LEF1 COL1A2 NPTX2 SERPINE1 NFE2L3 CXCL13 RPL22L1 SMIM3 TMEM92 MCF2L NTRK2 APOL2 PLAUR PLG ARC NRXN2 MMP9 F2RL3 FBXO41 ABAT GRIK3 PIM2 PLEKHG4 CD44 RARRES2 PLP2 COL5A1 NPEPL1 CD36 CEBPB MT1F JCHAIN BIRC5 AOX1

Column: Table1.XLSX-Table_S10-Table_S10_The_multi_cox_regression_analyses_result_of_TCGA_samples
Caption: Click here for additional data file
Genes (6): UCN PLAUR KCNAB1 SLC16A12 NFE2L3 PABPC1L
